Gene lists read by software from the paper's tables and supplementary files (Rummagene). Names were converted to human gene symbols, whatever the organism studied; row order is not kept.

Genes (9): ACSM3, CARM1, EGLN1, EP300, EZH1, EZH2, KDM4A, KDM4C, SIRT1
Column: v1.xml-Table_1-Epigenetic_modifier

Paper: PMC3918459
